Paper: PMC11542230
Source: Rummagene, which extracts columns of genes from supplementary tables. Genes are given as human symbols even where the study used another organism, and not in the table's order.

Column: 12985_2024_2548_MOESM4_ESM.xlsx-MR_results-exposure
Genes (240): CYP26B1 TMEM254 LRRC7 SOAT1 TRIB3 ARMH1 CPED1 SIRPB2 RNF187 MT1F NDUFA2 NRG1 RAPGEFL1 AMACR CEMIP2 SCRN2 LRP3 SESN1 LONP1 PPDPF BTN3A1 CD44 SPART CLCN6 MED21 FBXO32 NECTIN2 TTLL4 VCP SUPT4H1 ZMAT2 CORO1B RHOT1 MGAT1 UPK3B CISD2 SLC4A1 FNIP1 NDE1 ARSG CFAP410 MAP3K11 PLGRKT PGGHG NSF BEST1 HLA-C BECN1 SLC22A4 MRPL18 CEACAM21 IL12RB1 TNNT3 WWC3 YIPF5 CLEC5A DYNLT5 CTSZ GPN3 LHFPL6 STRBP RERE DSE DAGLB NAPG ATF7IP2 SLC9A9 IKZF3 RPL22L1 TBC1D9B EGLN1 CMPK2 ZNF365 RPAP3 DEF8 CALHM6 KLHL9 PRMT2IP LIG3 C19orf53 S1PR4 AKR1B1 CCDC170 NRIP1 GGCX RASSF1 TRIP4 ZNF282 DTX2 GASK1B OSGEP TNFRSF11A PTK2B SOFU1 BHLHE40 AKIP1 INKA2 RAB32 DR1 SCAP ECI2 LAX1 ATP2A3 RMI1 BICD2 RARS1 BORCS7 PAQR6 FLOT2 BTN2A1 C9orf72 CD248 RELT FCGR2B RPS26 DAPK1 TPD52L2 ADAM23 ILRUN SLC2A11 PRKCD ZFP82 TFB1M PRCP CEP135 ACOT4 ITGA1 DHRS13 ST3GAL4 POC5 GPAT3 HM13 CXCR2 SPAG9 GIPC3 POLM PAPSS1 SEC23B VEGFA CABIN1 CFL2 TALDO1 SMG5 ZNF101 CHURC1 WDR11 POLB GCC2 PELI2 EDAR PRRG4 ZFP36L1 SOCS2 SCARB2 EXTL3 CTSO QRSL1 KCNQ5 IFI16 HMGN4 CWF19L1 CREB1 REEP5 P2RX4 EMB FAM20C DYSF CXCL16 CYB561 TEX264 UBE2L3 ARHGAP33 FUCA1 CHIT1 NKG7 CDC16 ZNF260 ADAMTS17 EIF4E2 NLRC4 ISCU SAMM50 CCDC66 PKN3 C4A AEBP1 HYCC2 SFTPD CD59 PELI1 ITGB1BP1 BUD31 PDLIM1 TRAPPC12 ABHD4 MTMR3 GPHN SKAP2 PCDH9 BTN2A2 CENPQ GLRX INTS3 TNFSF8 KCNJ2 NLRX1 PCK2 MGAM TUT7 TMEM87B PGAP1 SWAP70 TCP11L2 AS3MT FLOT1 GREM2 TIRAP SQSTM1 HSD17B4 SETX ERCC1 TPM1 IFITM2 TRIM38 ADGRE3 ARSB MBOAT1 ALAS2 CCDC112 IREB2 MEOX1 PIK3C2B YWHAG SLC25A44 UBR2 SLC2A5 EFEMP2 PLOD1 ARHGAP15 ATOSB

Column: 12985_2024_2548_MOESM6_ESM.xlsx-GO_analysis-geneID
Genes (7): TNFSF8 SPAG9 TPM1 FAM20C KCNJ2 PELI1 CFL2
